Paper: PMC9397637
Gene lists read by software from the paper's tables and supplementary files (Rummagene). Names were converted to human gene symbols, whatever the organism studied; row order is not kept.

Column: can-21-1859_supplementary_table_s3_suppst3.xlsx-Non-tumor_TCGA_and_GTEx-Unnamed_3
Caption: List of ncNATs expressed in TCGA and GTEx non-tumor samples, for which their associated sense genes have two active alternative promoters  Click here for additional data file
Genes (476): ACOT7 ACOXL ACTA2 ADCY3 ADGRA1 ADGRL1 ADK ALG13 ANKFY1 ANKRD11 ANKRD13B ANKRD18A ANO1 AP1G2 ARAP1 ARHGAP11B ARHGAP27 ARHGAP5 ARHGDIA ARHGEF25 ARRB1 ASMTL ASRGL1 ATE1 ATF2 ATOSA ATP13A4 ATP1B3 ATP2A1 ATP2B1 ATXN2 ATXN2L B4GALT1 BAG5 BAIAP2L1 BAZ2B BCAR3 BDNF BEND7 BLTP2 BRD3 BRPF3 BSG BTBD2 BTG1 C12orf75 C1QTNF7 CA3 CABP1 CACNA1C CACNB2 CAPS2 CAPSL CARHSP1 CBX5 CCAR2 CCDC157 CCDC178 CD63 CDC42BPB CDH3 CDK14 CELF4 CELF5 CEPT1 CERS2 CFAP100 CFAP410 CFAP91 CFLAR CHD3 CHKA CHMP3 CHN2 CHRAC1 CHRM2 CHST1 CIBAR1 CIRBP CLSTN3 CNPY4 CNTFR COL16A1 COPG2 CRACR2B CSRP1 CTBP1 CTDSP1 CTNNA1 CTSD CUL1 CYLD CYP11A1 CYP1B1 DAAM2 DACT3 DAPK2 DCTN1 DDR1 DDX11 DENND2B DENND3 DGKD DHRS12 DHX35 DICER1 DLG3 DLG5 DLGAP2 DLGAP4 DNAJA4 DNAJC27 DNMBP DNPEP DOCK6 DOCK9 DPP10 EDRF1 EEF1D EGFLAM ELOA ENG ENTPD1 EPB41L4A EPC1 EPHX1 ERC1 ESR1 EXOSC10 FABP5 FAM13A FAM153A FBH1 FGD5 FGFR1 FHL2 FKBP4 FKBP8 FMNL1 FOXN3 FOXP1 FSIP2 FXYD2 G2E3 GABRG3 GALNT10 GALNT12 GAPDH GARRE1 GASK1B GATA2 GATAD2A GATB GATD1 GCFC2 GJB3 GK GLRX5 GNAI2 GNAL GNB1 GORAB GPAT4 GPRC5D GRAMD2B GSTCD GTF3C2 HECW1 HIGD1A HNF4A HNRNPK HOXA13 HOXA3 HOXB3 HOXD3 HP1BP3 HSD17B3 HSF1 ICA1 IFFO1 IGSF11 IMPA2 ING2 IQCJ-SCHIP1 IRF2BP2 ISLR IWS1 JARID2 KANK1 KANSL1 KATNAL2 KCNAB1 KCNJ16 KCNMA1 KCNMB2 KCNQ2 KDM4A KDM5B KIF1C KLC2 KLF11 KLK10 KMT2E KPNA1 KRT7 KTN1 KXD1 LAMA5 LDLRAD4 LEMD1 LENG8 LIAT1 LIFR LIG1 LINGO1 LIPE LMNTD2 LPP LRATD2 LRRC37A3 LRRC9 MACROD2 MAN2A2 MAP1LC3B MAPK8IP1 MAPT MARCHF6 MAST3 MATCAP2 MBNL1 MBP MCC MCCC1 MCF2L MDM2 MEIS2 MIB2 MICAL2 MIDEAS MKLN1 MNX1 MORF4L2 MTFR1 MTMR3 MTUS1 MUC19 MVB12A MYBPC1 MYH11 MYLK MYO3A MYO7B MYO9B MYOM3 NACC1 NAPA NARF NCAM1 NCAPD3 NEBL NECAB3 NECTIN3 NEK6 NEMP2 NEU4 NFATC3 NFYC NHSL1 NINJ2 NNT NOD1 NRDC OAZ3 OGFRL1 P2RY2 PALLD PAN3 PANK2 PAPOLA PAXBP1 PCCA PCMT1 PCOLCE PDCD4 PDE4DIP PDE6B PEA15 PELI3 PEMT PEX5 PHC3 PHF12 PIK3R3 PKD1 PKP4 PLCXD2 POLG POMT1 PPFIA1 PPP1R14B PPP1R26 PPP1R3B PPP3R1 PRCD PRKAG2 PRKAR2B PRKCZ PRKG1 PROX1 PRUNE2 PSMD5 PTCH1 PTP4A1 PTPN21 PTPRB PTPRM PXDC1 QTGAL RABGEF1 RAD51B RAP2C RARA RBBP8 RCN1 REEP5 REPIN1 RFTN1 RFX2 RGMB RHBDD3 RHOBTB2 RHOQ RIMS2 RNPEP RPH3AL RPL26L1 RRP36 S100A11 SAP30 SATB2 SBF2 SCG5 SCO2 SCRIB SCUBE1 SDCBP2 SERTAD3 SERTAD4 SESN1 SESN3 SETD5 SGCA SGMS2 SGSM2 SH3BP5 SH3GL1 SH3PXD2A SHF SHPRH SIRT5 SLC16A10 SLC25A25 SLC25A28 SLC2A11 SLC35A3 SLC41A3 SLC47A1 SLC4A2 SLCO4A1 SLCO6A1 SMARCA2 SMIM12 SMIM19 SMURF1 SNAP23 SNAP25 SNX10 SOBP SORBS2 SP110 SPEG SPEN SPHK2 SPNS1 SPTBN1 SRCAP SREBF2 SRGAP3 SRRM2 ST3GAL6 STT3A STX18 SUGP2 SUN2 SVIL SYN3 SYT15 SYT2 SYT9 SYTL4 TACC1 TANGO2 TANK TAPT1 TARBP2 TBC1D22A TBX5 TDRKH TEX26 THADA THBS3 THOC3 TINAGL1 TIPARP TLCD1 TLE5 TM7SF3 TMC7 TMCC1 TMEM144 TMEM254 TMEM44 TMEM87A TMEM9B TMTC1 TMX4 TNFRSF10C TNK2 TNS1 TRABD TRAF3IP2 TRAPPC12 TRIM7 TRIP10 TSKU TTC39A TTYH2 TUBA1C TUBB TXNL4B UBB UBE2D3 UBE2E2 UBE2I UBXN6 USP22 USP3 USP54 VEGFA VIM VIPR1 VPS13A VPS52 VPS9D1 WAC WARS2 WDR74 WNT2B WT1 WWOX XBP1 YPEL5 ZC3H12A ZFAND2A ZNF217 ZNF32 ZNF350 ZNF516 ZNF529 ZNF57 ZNF623 ZNF790 ZNF793 ZNF800 ZSWIM8 ZYX

Column: can-21-1859_supplementary_table_s2_suppst2.xls-TCGA-Unnamed_3
Caption: List of ncNATs expressed in TCGA tumors, for which their associated sense genes have two active alternative promoters  Click here for additional data file
Genes (323): ACTA2 ACTN1 ADCY3 ADGRL1 ADK ADORA2A AKAP13 AKR1C2 ALG13 ANKFY1 ANKRD11 AOPEP AP1G2 AQP4 ARAP1 ARHGAP11B ARHGAP24 ARHGAP27 ARHGAP5 ARHGDIA ARHGEF2 ARID3A ASMTL ASRGL1 ATE1 ATOSA ATP1B3 ATP6V1E2 ATXN2L BAG5 BAIAP2L1 BCAR3 BRD3 BSG BTBD2 CABP1 CACNB2 CARHSP1 CBX5 CCAR2 CCDC157 CCDC57 CD36 CD63 CDK14 CDYL CELF2 CELF5 CEPT1 CERS2 CFAP410 CFLAR CHD3 CHFR CHKA CHN2 CHRAC1 CIBAR1 CIRBP CNTFR COL16A1 COPG2 CRACR2B CTBP1 CTDSP1 CTSD CUL1 CYP11A1 CYREN DAAM2 DCTN1 DDR1 DDX11 DDX6 DENND2B DHRS12 DIS3L DLG3 DLGAP4 DOCK6 DOCK9 EGFL7 ENTPD1 EPB41L1 EPC1 EPHX1 ESR1 FBH1 FGFR1 FKBP4 FKBP8 FMNL1 FOXN3 FUZ FXYD2 GALNT10 GAPDH GASK1B GATAD2A GATB GATD1 GCFC2 GJB3 GNAI2 GORAB GPAT4 GPRC5D GUF1 HIGD1A HNF4A HNRNPK HOXA10 HOXA13 HOXA3 HOXB3 HOXB7 HOXC10 HOXD3 HP1BP3 HSF1 ICA1 ING2 ING5 IRF2BP2 ISLR JMJD1C KANSL1 KCNAB1 KCNJ16 KDM4A KHDRBS3 KLF11 KLK10 KMT2E KRT7 LDLRAD4 LENG8 LIG1 LIPE LRATD2 LRP4 LYNX1 MACROH2A1 MAPK8IP1 MAST3 MBNL1 MBP MCF2L MDM2 MEF2C MEIS2 MIA2 MIB2 MIDEAS MKLN1 MNX1 MORF4L2 MTUS1 MYH14 MYO7B MYO9B NACC1 NAPA NARF NCAM1 NCAPD3 NDUFB2 NECAB3 NEK6 NEU4 NF1 NFATC3 NFE2L2 NFYC NHSL1 NINJ2 NNT NOD1 NQO2 NR2F2 NRDC OAZ3 ODF2 OGFRL1 P2RY2 P3H2 PALLD PAN3 PANK2 PCCA PCOLCE PDE4DIP PDPK1 PHC3 PIK3C2B PLCE1 PLEKHA2 POLG PPP1R14B PPP1R26 PPP1R3B PRKCZ PRKG1 PRSS22 PRSS23 PTP4A1 PTPRB PTPRM PVALB PXN RARA RASGRP3 RBBP8 RBM4B RBPMS RCN1 REPIN1 RERE RHBDD3 RIMS2 RNPEP RPH3AL RPL23A RPL26L1 RRP36 RUFY3 SATB2 SBF2 SCRIB SDCBP2 SEPTIN4 SERTAD3 SERTAD4 SESN1 SETD5 SH3BP5 SH3D19 SH3GL1 SH3PXD2A SHF SIRT5 SLC1A3 SLC25A25 SLC26A4 SLC2A11 SLC35A3 SLC39A1 SLC41A3 SLC4A2 SLCO4A1 SMARCA2 SMG1 SMIM19 SMURF1 SNAP25 SNX10 SP110 SPEG SPEN SPHK2 SPTBN1 SRCAP STX18 SUGP2 SUN2 SVIL SYTL4 TACC1 TANGO2 TANK TAPT1 TARBP2 TBC1D22A THADA THBS3 TLCD1 TLE5 TM7SF3 TMCC1 TMEM254 TMEM44 TMEM9B TNFRSF10C TNKS TNPO1 TNS1 TP73 TPO TRABD TRAF3IP2 TRAPPC12 TRIM7 TSKU TTC39A TTYH2 TUBA1C TUBB TXNL4B UBB UBE2E2 UBE2I UBXN6 UVRAG VEGFA VPS9D1 WAC WT1 XBP1 ZC3H12A ZER1 ZMIZ1 ZNF217 ZNF32 ZNF350 ZNF460 ZNF529 ZNF578 ZNF623 ZNF775 ZNF790 ZNF793 ZNF800 ZSWIM8

Column: can-21-1859_supplementary_data_-_main_file_suppsd1.docx-3-Associated_sense_gene
Caption: Supplementary Data - Main File  Click here for additional data file
Genes (77): ASAH1 B4GALT1 BCAN BSG C8B CALCRL CBFA2T3 CCNF CFAP70 CHKA CLN8 CPT2 CROCC2 DDIT4 DIPK1B DLG5 DNAJC16 DNM3 EOLA2 EPS15 EXOSC4 FAM107A FARS2 FOXD2 GATD1 GINM1 GINS4 GLI4 GPR146 HAND2 HHIP HM13 HMGCS1 HNF4A KCNMB2 KDM5B KDSR KLF11 LMNTD2 LTA4H LYZ MAFG MELTF MMADHC MYLK MYO9B NCKIPSD NECAB3 NUF2 PARP2 PDZK1IP1 POLR1C PRR11 PYCR1 RIPOR3 RNPEP RPH3AL RPS29 RUNX1 RUSC1 SLC16A4 SMARCA2 SNX10 SPNS2 SPON2 ST8SIA6 SUGP2 TBC1D16 THEM5 THSD7A TIMP2 TMEM220 TMPO TRNAU1AP TSNAX TUBA1B UGT2B11

Column: can-21-1859_supplementary_data_-_main_file_suppsd1.docx-3-Associated_sense_gene_1
Caption: Supplementary Data - Main File  Click here for additional data file
Genes (78): ASAH1 B4GALT1 BCAN BSG C8B CALCRL CBFA2T3 CCNF CFAP70 CHKA CLN8 CPT2 CROCC2 DDIT4 DIPK1B DLG5 DNAJC16 DNM3 EOLA2 EPS15 EXOSC4 FAM107A FARS2 FOXD2 GATD1 GINM1 GINS4 GLI4 GPR146 H4C14 HAND2 HHIP HM13 HMGCS1 HNF4A KCNMB2 KDM5B KDSR KLF11 LMNTD2 LTA4H LYZ MAFG MELTF MMADHC MYLK MYO9B NCKIPSD NECAB3 NUF2 PARP2 PDZK1IP1 POLR1C PRR11 PYCR1 RIPOR3 RNPEP RPH3AL RPS29 RUNX1 RUSC1 SLC16A4 SMARCA2 SNX10 SPNS2 SPON2 ST8SIA6 SUGP2 TBC1D16 THEM5 THSD7A TIMP2 TMEM220 TMPO TRNAU1AP TSNAX TUBA1B UGT2B11

Column: can-21-1859_supplementary_data_-_main_file_suppsd1.docx-4-Associated_sense_gene
Caption: Supplementary Data - Main File  Click here for additional data file
Genes (88): ACTA2 ANO1 AP1G2 ARAP1 ARHGAP27 ARHGAP5 ARRB1 ATF2 ATOSA BRD3 CABP1 CAPS2 CCAR2 CCDC57 CELF4 CHKA CHST1 CIBAR1 CLSTN3 COL16A1 CTBP1 CUL1 CYP1B1 DCTN1 DDX11 DENND2B DOCK6 DPP10 EGFL7 EGFLAM ESR1 FGFR1 FMNL1 FXYD2 G2E3 GABRG3 GASK1B GATA2 GORAB HNF4A HOXA3 JARID2 KANSL1 KDM5B KRT7 LRRC9 MACROH2A1 MCF2L MKLN1 MYBPC1 MYO3A NFYC NNT NOD1 NR2F2 PALLD PCOLCE PELI3 PLCXD2 PTPN21 RARA RBM4B RFX2 RHBDD3 SBF2 SCG5 SERTAD4 SESN1 SGCA SH3GL1 SLC16A10 SLC25A25 SLC47A1 SLCO4A1 SLCO6A1 SMARCA2 SPEG SPTBN1 STX18 SUN2 SYN3 TACC1 TANGO2 TMEM254 UBB VEGFA VIPR1 YPEL5
